Paper: PMC4140471
Source: Rummagene, which extracts columns of genes from supplementary tables. Genes are given as human symbols even where the study used another organism, and not in the table's order.

Column: supp_ddu212_ddu212supp.docx-0-Gene_Symbol
Caption: Supplementary Data
Genes (29): ATF2, AURKB, CARM1, CDX2, CTNNB1, DNMT1, DNMT3A, DNMT3B, DNMT3L, EHMT2, ELP3, EOMES, GAPDH, HAT1, KAT5, KHDC3L, NANOG, NLRP5, POU5F1, PRMT1, PRMT5, RPS6KA4, RPS6KA5, SETD7, SETDB1, SOX2, TRDMT1, YY1, ZAR1
